Paper: PMC5805510
Gene lists read by software from the paper's tables and supplementary files (Rummagene). Names were converted to human gene symbols, whatever the organism studied; row order is not kept.

Column: oncotarget-09-6737.nxml--mRNA_genes; oncotarget-09-6737.nxml--Unnamed_0
Caption: The sensitivity of detection for the remaining 1**2**  Copy number and median fold-change of 12 validated differential expressed genesmRNA genesCHD4NME1PNNSETSMAD4SSTR2TIMP2TIMP4CTBP1MTA1NME4TGFB1
Genes (12): SSTR2, NME4, SET, MTA1, PNN, CTBP1, NME1, TGFB1, TIMP4, CHD4, SMAD4, TIMP2
